Paper: PMC9171580
Gene lists read by software from the paper's tables and supplementary files (Rummagene). Names were converted to human gene symbols, whatever the organism studied; row order is not kept.

Column: biomolecules-12-00652.nxml--Unnamed_4
Genes (9): ARID1A, ATM, BRCA2, CDKN2A, KMT2C, PALB2, PBRM1, PTEN, SMAD4
